Gene lists read by software from the paper's tables and supplementary files (Rummagene). Names were converted to human gene symbols, whatever the organism studied; row order is not kept.

Genes (7): MSH5, C6orf47, WHR1, GPANK1, CLIC1, BAG6, PRB3
Column: 41598_2024_59079_MOESM1_ESM.docx-0-Code

Paper: PMC11035625
